Source: Rummagene, which extracts columns of genes from supplementary tables. Genes are given as human symbols even where the study used another organism, and not in the table's order.

Genes (5): C12orf57, C6, C7, C9, SUPT20H
Column: main.nxml--Instances
Caption: value L for DVRP. The results for first benchmark problem instances are reported in **Table 9**  Effect on approximation of VRPCDD with DVRP for first benchmark problem instancesTTL for DVRPC6C7C8C9C10C13C14Average

Paper: PMC6356091
